Paper: PMC7121358
Source: Rummagene, which extracts columns of genes from supplementary tables. Genes are given as human symbols even where the study used another organism, and not in the table's order.

Column: 978-3-540-88116-2_Chapter_8.nxml--MMP
Caption: most relevant pro- and activated enzymes, and their substrate specificities, are listed in Table **8.5**  Matrilysin connective tissue degrading enzyme specificities(kDa)MMP-1MMP-8MMP-13MMP-2MMP-9MMP-7MMP-3MMP-10MMP-11MMP-12MMP-20
Genes (9): MMP3, MMP8, MMP12, MMP10, MMP13, MMP9, MMP20, MMP2, MMP7
